Paper: PMC7999638
Source: Rummagene, which extracts columns of genes from supplementary tables. Genes are given as human symbols even where the study used another organism, and not in the table's order.

Column: sensors-21-01997.nxml--Index
Caption: **Table 5**  Color coordinates of color–emotion spaceC1C2C3C4C5C6C7C8C9C10C11C12C13C14C15C16C17C18C19C20
Genes (11): C5, C7, C2, C12orf57, C3, PLAC8, SUPT20H, BBS9, C4A, C9, C6
